Gene lists read by software from the paper's tables and supplementary files (Rummagene). Names were converted to human gene symbols, whatever the organism studied; row order is not kept.

Genes (35): AXL, CD209, CD4, CD46, CD81, CLDN1, CLEC4M, CLEC5A, CR1, CR2, DPP4, EFNA2, EGFR, EPHA2, F11R, GPC5, HAVCR1, HLA-DRB1, HSPA8, HTR2A, ITGA2, ITGA5, ITGAV, ITGB1, ITGB3, KIAA0319L, LDLR, OCLN, RPSA, SCARB1, SCARB2, SLC10A1, SLC52A2, TFRC, TYRO3
Column: mmc1.docx-0-Virus_receptor_name

Paper: PMC10699670
